Paper: PMC11993705
Gene lists read by software from the paper's tables and supplementary files (Rummagene). Names were converted to human gene symbols, whatever the organism studied; row order is not kept.

Column: 41467_2025_58553_MOESM1_ESM.pdf-1-Antibody
Genes (6): CD274 CD80 GAPDH LTA NFKB1 TLR4
